Paper: PMC12102828
Gene lists read by software from the paper's tables and supplementary files (Rummagene). Names were converted to human gene symbols, whatever the organism studied; row order is not kept.

Column: 40246_2025_Article_756.nxml-Table_1-Corresponding_gene
Genes (31): BEND4, CADM2, CCDC171, CDH13, DGKZ, DLG2, DPP6, EML1, FEZF1, FOXP1, FTO, GPC5, ITCH, KANSL1, LRRN2, LRRTM4, MAMSTR, MLLT10, MSRA, NEGR1, PGPEP1, RARB, SEMA6D, SERPINI2, SMIM8, TBL1XR1, TENM2, TMTC4, ZBTB38, ZMIZ1, ZNF568
